Paper: PMC11959522
Gene lists read by software from the paper's tables and supplementary files (Rummagene). Names were converted to human gene symbols, whatever the organism studied; row order is not kept.

Column: FSB2-39-e70492.nxml-TABLE_5-Gene
Genes (10): CHD4 COL1A2 GATAD2B IGF1 IRF1 ITGA1 SOX2 SP1 THBS1 TP53
